Source: Rummagene, which extracts columns of genes from supplementary tables. Genes are given as human symbols even where the study used another organism, and not in the table's order.

Genes (13): VASP C19orf53 H2AC21 AGA TRIP10 CD151 H2AX GAB1 NPTN IP6K1 HNRNPM CRELD2 ACOT8
Column: CAM4-11-207.nxml--Gene_symbol
Caption: In previous studies, Dcf1 promoted apoptosis in U**2**  List of selected differentially downregulated expressed proteins in glioblastoma cellsHNRNPMUAB52Histone H2AHISTAH2ABTRIP10HIST2H2ABGAB1VASPCRELD2C19orf53CD151AGAACOT8NPTNIP6K1H2AFX

Genes (45): AIFM1 ACTB PDGFRA TFEB AKT1 LAMP1 INPP5F GAPDH SIRT1 LAMP2 RAB5A NFE2L1 NBR1 TMEM59 DUSP12 ULK1 ACP3 VDAC1 NFE2L2 ITPR3 PPARGC1A SIRT3 MTOR MAP1LC3A BECN1 GRB2 DFFA CD151 IDH1 STK11 PTEN RAF1 PARP1 TP53 GAP43 PPARGC1B BCL2 SQSTM1 TRADD PARL BID FADD TFAM TNFSF10 LYN
Column: CAM4-11-207-s001.docx-0-REAGENT_or_RESOURCE
Caption: China and Karolinska Institutet, Stockholm, Sweden. All the antibodies’ information is referred to Table **S1**  Supplementary Material  Click here for additional data file

Paper: PMC8704163
